Paper: PMC12274182
Source: Rummagene, which extracts columns of genes from supplementary tables. Genes are given as human symbols even where the study used another organism, and not in the table's order.

Column: ijo-67-02-05774.nxml-Table_I-Molecular_targets
Genes (6): B4GALT3, TP53INP1, TXNIP, IGF2R, PTEN, YOD1
